Gene lists read by software from the paper's tables and supplementary files (Rummagene). Names were converted to human gene symbols, whatever the organism studied; row order is not kept.

Genes (32): ACAA2, ADD3, ANG, BCL2L1, BPHL, CFP, CKB, DDX21, FARP1, FSHB, GLRX, GPX4, GTF2H5, HIF1A, IDH3A, IDH3G, KLF4, LAMP2, LBR, MAPK14, MEP1B, MT1E, MT2A, NUPR1, PIK3CB, PRCP, PRRX1, RPL22, RPL39, SLC7A5, SYNPO, TMEM176A
Column: 12967_2021_2834_MOESM6_ESM.txt--Unnamed_126

Genes (32): AHR, AMFR, ATP7A, C1QA, CXCL11, EIF3J, ETFB, FST, GNA15, HNRNPA3, HPRT1, IDUA, IL1R1, KCNH2, LGALS1, LIFR, LRRC8C, MAP4K1, NBN, NLGN2, PDLIM3, POLR3G, RBL1, RHOF, RIPK1, SCG3, SRD5A3, SRI, TCN2, TMEM9B, TNFRSF12A, USP8
Column: 12967_2021_2834_MOESM6_ESM.txt--Unnamed_127

Genes (32): ABCE1, ACACA, BOLA2, CCNE1, CDKN2AIP, COL2A1, COX11, DHRS2, ECT2, ENTPD5, EZH1, FMOD, GFI1, GPX3, HMGCS2, INPP4B, KLRK1, METAP1, MGMT, MINDY1, MT2A, NCBP1, NMI, NUMA1, PREB, PTGS2, PTTG1, RHOG, SAT1, SDC3, TNNI3, YWHAH
Column: 12967_2021_2834_MOESM6_ESM.txt--Unnamed_128

Genes (32): ALDOA, CASP3, CD8B, CSF1, CTSB, ECHS1, ELOVL3, EPB41, FOS, GPX4, GTF3C5, HDLBP, ID2, IGFBP5, IL33, ISCU, L3MBTL4, MAOA, NXT1, PARVA, POM121, PPT1, PTGER3, PVALB, QDPR, RAD54L, RHOG, RPLP0, SDC3, TNFRSF1A, UBR7, UPP1
Column: 12967_2021_2834_MOESM6_ESM.txt--Unnamed_129

Genes (31): ABCE1, ACSM3, ATG4A, COL5A1, CRAT, EFNA5, F2, GEM, GPHN, GPR183, IGFBP4, IL12RB2, ITGB3, KRT8, LAMP2, MAFB, MCM2, MPC2, PLEK, PMPCA, POLE4, PSMB2, PTP4A3, RAPGEF6, S100A9, SH3BGRL2, TCHH, TFF2, TIPARP, TPBG, ZNF365
Column: 12967_2021_2834_MOESM6_ESM.txt--Unnamed_130

Genes (32): ADAMTS5, APOC3, ATP6V0B, BDNF, CDA, CLDN9, CYB5B, DMRT1, EIF1AX, ELF4, EPHA2, IL6, ITGB1, KIF22, LCP1, LTC4S, MFHAS1, NPFFR2, PFKFB3, PIM1, PKP1, PLAUR, PMEPA1, PRP4K, PSMD12, PYCR1, SLC29A1, SLC37A1, SNX9, SSTR4, TDRD7, TUBG1
Column: 12967_2021_2834_MOESM6_ESM.txt--Unnamed_131

Genes (31): ALYREF, AMH, ANXA2, B4GALT1, COPZ2, CSAD, CTCF, CXCL1, D2HGDH, GAD1, GPX4, HIF1A, HSPA13, HSPB8, ID1, IFNAR1, JUN, LY86, MYL4, MYLK, NGF, P2RY1, PCGF5, PLEC, PTPRE, SC5D, SLC24A3, SLC25A5, TFF3, UCK2, YWHAE
Column: 12967_2021_2834_MOESM6_ESM.txt--Unnamed_132

Genes (32): ACHE, ADSL, ARID4A, BMP2, CA2, CALCR, CANX, CFTR, CNOT9, DLST, EGFR, EIF4E3, F3, FCGR2B, FOXC1, GGH, ICOSLG, IFITM3, MAPKAPK3, MCM7, MRPL40, PDCD1, PGAM2, RNF19A, SNAI2, SSPN, STAU1, STC1, TGFB1, TLR2, USP11, VTN
Column: 12967_2021_2834_MOESM6_ESM.txt--Unnamed_133

Genes (31): ACKR3, ARHGDIA, BTG2, CHRNG, COX15, CUL1, DDIT3, ESRP2, GAL, GBP2, GNAI2, ICAM2, ICOS, ID2, JAM3, KIF20A, NPR2, RASGRP1, RNASEL, RPN1, SCN8A, SERPINA3, SFRP1, SLC16A7, SLC7A11, SQOR, SUCLA2, TIMP3, TUBB, VAMP8, YWHAQ
Column: 12967_2021_2834_MOESM6_ESM.txt--Unnamed_134

Genes (32): ACOX2, ALCAM, ATP2B1, AURKA, CASP9, CD274, CYB5A, EMP1, ETFDH, GYS2, HSPA4, IFITM1, IGF1R, IP6K1, KCNE2, KLF10, MTARC2, NTRK3, PFKP, PKIA, PLOD3, PRKCA, PRKCG, REV3L, RGS16, SDHA, SERTAD3, SLC11A2, SMC6, TOB1, UPF1, VDAC1
Column: 12967_2021_2834_MOESM6_ESM.txt--Unnamed_135

Genes (30): ADIPOR1, ALAS1, CAV1, CD38, CDH15, CTSS, DLD, DR1, EDF1, FBXO5, FDFT1, FHL2, HNF4A, HOXB1, HRG, IL6, IRAK1, KCNJ2, LTB, MARCKS, MFSD6, NAV2, NBL1, NIBAN1, PPT1, RPS9, SLC37A4, SMARCC1, XPNPEP1, ZW10
Column: 12967_2021_2834_MOESM6_ESM.txt--Unnamed_136

Genes (31): ABCC5, APLP1, ASNS, CXCR4, DNAJC1, DNM1L, ENPP1, FGF18, GSDME, HDAC5, ITIH5, KIT, KLHDC8A, LAMB3, LHPP, LY6E, MNAT1, MTIF2, NUSAP1, OSTC, PA2G4, PLSCR1, S100A1, SFN, SHC1, SLC25A4, SNRPD2, TBK1, TYR, USP12, ZBP1
Column: 12967_2021_2834_MOESM6_ESM.txt--Unnamed_137

Genes (30): ANXA1, APBB2, ATP6AP1, BANK1, CD302, CEBPB, CNTFR, CPE, CPT1A, DCUN1D1, EFNA3, FBLN2, FKBP4, GLUL, GNB2, GZMA, HNRNPU, IL18R1, IL33R, IRF7, MPZL2, OPN3, PXN, SDHC, SEC11A, SMC2, SSRP1, TMED2, TPSAB1, UPP1
Column: 12967_2021_2834_MOESM6_ESM.txt--Unnamed_138

Genes (30): AARS1, ABHD2, ALDH1L1, ARF4, ATL2, BCAR1, BCAT1, CD55, CD81, CLU, CP, CYP4A22, GFUS, HDDC2, IL10, IL5, MSX1, MYO1C, NAP1L1, NASP, PIK3CD, RBM14, SLC25A20, SPARCL1, STIP1, STX3, TOP2A, TOR1B, TRIP10, WNK4
Column: 12967_2021_2834_MOESM6_ESM.txt--Unnamed_139

Genes (30): ABCB1, ACSL1, ANP32E, AR, AURKA, CBR1, CD2AP, CD96, DCAF10, DLC1, EIF5, F2RL1, FGFR3, GABARAPL1, GPAT4, HSPA5, IFNGR1, ISG20, KCNA3, KLF7, LIF, MTRR, NFASC, NPHS1, PSMB5, PSMD3, PTX3, RAE1, RBCK1, RPA2
Column: 12967_2021_2834_MOESM6_ESM.txt--Unnamed_140

Genes (30): AKAP13, APOE, AQP7, B3GNT3, CCN2, COL1A1, COX17, CSK, ENO2, FZD8, GNB2, HAS2, HMGB3, KLF9, LPCAT3, MT1E, PDE4B, PIK3R3, PLIN2, PSMD13, RPL36, RRM1, SCGB1A1, SGK1, SLC20A1, SLC39A6, SQLE, UMPS, USH1C, YPEL5
Column: 12967_2021_2834_MOESM6_ESM.txt--Unnamed_141

Genes (30): CCDC106, CHST3, CSF2RA, CYB5R3, CYP1A1, DBP, DCBLD2, DYRK2, EIF1B, FAM162A, GPX3, HDAC6, HIF1A, ID2, IL18R1, IPO7, ISG20, JUN, LDLR, MADD, MRAS, MVP, ORC6, PGM1, SDC3, SEC14L1, SF3A1, SLC12A4, SYT12, TKT
Column: 12967_2021_2834_MOESM6_ESM.txt--Unnamed_142

Genes (30): AHNAK, AK3, BTBD3, CCL2, CD44, CDK4, CEP131, FERMT2, GALE, HAS2, IL7, LAMP3, LDHC, LSM7, PAX3, PDE4DIP, PLA2G7, PLK1, PPP2R5B, PRDX6, PRKACA, RAD21, RNF19B, SIRPA, TGIF1, TMEM97, TOMM22, TPD52, UQCRC1, USP15
Column: 12967_2021_2834_MOESM6_ESM.txt--Unnamed_143

Genes (30): ACAT1, AGL, ARPP19, BATF, BCAP31, BPGM, CAT, CDK4, CDK5R1, DKK1, ERH, ERP29, GLRX, GRB7, ICOSLG, IL2RG, LLGL1, LXN, MED24, NUDT21, POLE, PRKCD, PRKCH, RIOK3, RNF19B, S100A12, SLC46A3, SLC67A1, VIP, VPREB1
Column: 12967_2021_2834_MOESM6_ESM.txt--Unnamed_144

Genes (29): ATG4B, B4GALNT2, BCL11B, CD70, CDKN1A, CENPA, CMTR1, COPS5, DNMBP, DRAM1, ERBB3, FLNC, GRB2, H2AZ1, ICA1, MAPK13, MRPS11, NPM1, OMD, PTGDS, RASAL2, RBX1, RPL14, SIDT2, SNAI2, STARD3, STEAP3, TNFRSF8, TSHB
Column: 12967_2021_2834_MOESM6_ESM.txt--Unnamed_145

Genes (29): ATP6V0C, AUTS2, B4GALT1, BRMS1L, CACNA1F, CANT1, DLAT, DST, ETF1, FABP5, FOXJ2, GABARAPL2, GAPDHS, HOMER1, HOXC10, IL10RA, IL4R, MARK2, MPP2, NEDD9, PARD6G, PCNT, PHEX, PITPNC1, PPARGC1A, PSMB3, RGS1, SRSF6, SYNGR2
Column: 12967_2021_2834_MOESM6_ESM.txt--Unnamed_146

Genes (29): AKR1B10, ALMS1, B2M, BCL2, BIK, CAV3, CCL11, COL9A1, CTPS1, DHCR24, DNAJB4, EREG, GALM, GMPR2, GNGT2, GSK3B, IFRD1, KRT13, MEST, MRPL15, PDK4, PTGR1, RPS6KA5, SAT1, SLC31A1, SLC35D1, SLC6A12, TCEA1, TPM4
Column: 12967_2021_2834_MOESM6_ESM.txt--Unnamed_147

Genes (29): ADRM1, AQP9, BHLHE40, CSF2, CUL4A, CYB5A, DCN, DCTN4, DOCK4, GAD2, GCNT2, JAK1, KPTN, KRT15, NCBP2, NME1, NRXN2, NUP205, P2RX6, PDCD4, POU2F1, PRELID3B, RAD50, RIOK3, RIPK2, SQSTM1, TIMM10, TPRKB, VEZF1
Column: 12967_2021_2834_MOESM6_ESM.txt--Unnamed_148

Genes (29): BCL2L2, CD69, COX17, CYP4F11, DST, EOMES, EPHA2, EPHB2, FLNA, GJA1, GLO1, HAS1, HAX1, KCNMB2, KRT15, LDHA, LPIN2, MAP3K20, MMP12, PDE4B, PPP1R3C, PTPRD, PTPRG, RRP8, RTN3, SLC7A1, SORD, TOB1, TRA2B
Column: 12967_2021_2834_MOESM6_ESM.txt--Unnamed_149

Genes (29): CHUK, CMPK2, COG2, CSE1L, ECI1, FBXO4, FEZ1, FOXN3, GPR65, IL1A, IL4I1, KCNIP3, KCNK5, KIFAP3, KLHL24, LARGE1, MAPK8IP2, MYD88, NDUFAB1, NOP2, PAX4, PC, PHGDH, PMP22, PSMB10, SERPINE1, SLC30A3, SLC7A2, SNN
Column: 12967_2021_2834_MOESM6_ESM.txt--Unnamed_150

Genes (28): ACHE, BTG2, CCNO, CDK2, CPE, CROT, CUL1, ERBB2, FAS, FDX1, G3BP2, GMPS, HMGA1, IGFBP4, IL13RA1, LAD1, LPIN1, MRPL11, MXD1, PAICS, PLEK, PMM1, PPP4R2, PSMA2, PTRH2, RHOF, SCARB1, TP53INP2
Column: 12967_2021_2834_MOESM6_ESM.txt--Unnamed_151

Genes (28): ACOX1, ARHGAP29, AXL, BMP1, CDH13, CDR2, COPA, DNAJA1, EIF3D, FXN, GPR3, MPZL2, NHP2, NOL3, ONECUT1, PDHA1, PIM1, RHOH, RRP9, SDHC, SLC25A1, SS18, STAG1, STAT5A, TIMP2, TPD52L1, TUBB2B, XRCC3
Column: 12967_2021_2834_MOESM6_ESM.txt--Unnamed_152

Genes (28): ANKH, CCND3, CDC6, CLDN3, CLNS1A, CXCL14, DAP3, DENND5A, EEF1E1, GART, GRID2, IFI30, IGSF6, LRP1, LUC7L3, MEFV, MMP2, MMP8, MRPS12, NOD1, NQO1, RAP1GDS1, RASAL2, RFC4, SAMM50, SDC2, TBC1D30, TRAIP
Column: 12967_2021_2834_MOESM6_ESM.txt--Unnamed_153

Genes (28): AGRN, ARL4A, CA2, CASP6, CBR4, CCNB2, CCND1, CEL, CFH, COX10, DPYD, F2R, FCER1G, GM2A, HPRT1, ICAM5, ITGA2, LTA4H, MYO1E, PPM1D, PRMT5, PRNP, PVR, SCUBE2, SEC14L2, SLC25A38, TCL1A, TRIM28
Column: 12967_2021_2834_MOESM6_ESM.txt--Unnamed_154

Genes (28): BLVRA, CCL24, CDC20, CLN6, CUL5, CXCL10, DOCK2, ENDOD1, FLNA, IL13, NEFH, NME1, PGD, PIF1, PLAG1, PSEN2, RBSN, RHOT1, RIGI, RPS12, RSL1D1, SDF2L1, SNCG, TACR3, TAPBP, TENT5C, VHL, VWF
Column: 12967_2021_2834_MOESM6_ESM.txt--Unnamed_155

Genes (28): ABCC3, ACAA1, AMD1, ANXA5, DAPK2, DDX39A, EPS8L2, FBXO34, FKBP2, FOXO3, GPRC5B, HNRNPC, HR, IL6ST, MFAP5, MYH9, PAK1, PDCD4, PDE4B, PKP1, RASA2, SERINC1, SLC25A28, SNX14, SPHK1, SRSF2, TAP1, TXN
Column: 12967_2021_2834_MOESM6_ESM.txt--Unnamed_156

Genes (28): ACADSB, BACH1, BMPR1B, CD209, CD80, COPS5, COQ9, CTSV, DARS1, FDXR, GINS2, HNRNPU, IRF6, IRS4, LCP2, LSP1, MARCKS, NEDD9, PAM, PDGFB, PTHLH, PTPN1, RABGAP1L, RDH11, SCARB1, SMOX, TM4SF1, XPO1
Column: 12967_2021_2834_MOESM6_ESM.txt--Unnamed_157

Genes (28): APLP2, B3GALT6, BLCAP, CAPN5, CXCR4, GCA, GPX4, HNRNPD, IL10RA, IL12B, IRF7, LDHB, MALL, NCOR2, NR3C1, PBK, PDPN, RDH11, SLC6A8, SMC1A, TGFBR3, TNFAIP3, TNFAIP8, TRIM29, TTPA, VCAM1, WIZ, XRCC6
Column: 12967_2021_2834_MOESM6_ESM.txt--Unnamed_158

Genes (28): ACTN4, ACVR2A, AQP3, CCK, CCNL1, DHX16, EHD1, ENO2, EPHA5, ETF1, HES6, IRF7, MAP6, MKNK2, MLLT11, MRPS30, ORC5, PKP2, PMS2, REEP1, RHOD, SFRP4, SLC25A3, SLC2A5, SOD1, SSPN, STRN, UNC13B
Column: 12967_2021_2834_MOESM6_ESM.txt--Unnamed_159

Genes (26): ABCB6, ACTG2, ASF1A, ATP1B1, CCNA1, CD82, CXCR3, EIF4A2, FUT4, GCLC, GCNT2, INPP5F, LAMC2, LGALS1, MET, MRPL9, NUP93, PKD2, PRSS3, PTCD3, SAP30, SOX10, SRPX, ST6GAL1, TNFSF10, TRIM58
Column: 12967_2021_2834_MOESM6_ESM.txt--Unnamed_160

Genes (26): ATP2A2, BDH2, CCRL2, CLIP2, COL4A2, DCN, EFNA1, EXOSC8, GUCY2D, KATNA1, LARGE1, LMO2, MAN1A1, MTHFD2, NEGR1, PHLDB1, PIGR, POLE3, PPIF, PRKCB, RACK1, RGS4, SH2B1, SNN, SPRED2, TCEA1
Column: 12967_2021_2834_MOESM6_ESM.txt--Unnamed_161

Genes (26): AVPR1A, CACNG1, CDC42, CDH6, CDKN1A, CSRP1, CXCL9, DHRS3, ENPP2, GLRX, GMPPA, HNRNPD, IGFBP1, MAP2K3, MLH1, MYBPC3, NF1, PICALM, POLD2, SELL, SLC25A12, SLC2A8, SLC31A2, SPSB1, ST14, VWA5A
Column: 12967_2021_2834_MOESM6_ESM.txt--Unnamed_162

Genes (25): ACKR3, ADAM23, BPNT1, FDFT1, FZD5, H2AZ1, HSPB8, HSPD1, IRF4, ITGA7, ITIH4, NCOA4, NDC80, NUP107, PIK3R5, PLXNB1, POLA2, PSMB8, PTPN6, SAT1, SERPINC1, SPHK2, TCHH, TIMM50, TSC22D1
Column: 12967_2021_2834_MOESM6_ESM.txt--Unnamed_163

Genes (25): AIFM1, AIMP2, ANG, B4GALT5, CDCP1, F13A1, GAB2, GDE1, HDAC3, HIRA, IGFBP2, ITGA5, MRPL34, NCF4, NFKB1, NT5E, ORC2, PAM, PLCG1, PRKAR2B, PROS1, SERPINC1, SPTAN1, SYTL2, TLK1
Column: 12967_2021_2834_MOESM6_ESM.txt--Unnamed_164

Genes (25): ANG, BATF2, CAPN9, CCNG2, CCNK, DPYSL3, GPR87, HIF1A, ISCA1, KCNH2, MCM4, NOP56, NRP1, RORA, RPS6KA2, SGMS2, SIK1, SLC6A9, SORBS3, TAOK2, TGFBI, TP53, TPST1, UBE2D1, UNC119
Column: 12967_2021_2834_MOESM6_ESM.txt--Unnamed_165

Genes (25): APOBEC3F, CERCAM, CLCF1, COCH, DCN, GAL3ST1, HLA-B, HSPA4L, KLF10, LEAP2, LIF, MARCO, MRPL35, NNT, PC, PPIB, PPP1R15A, PPP1R15B, PRDX3, RHBDF2, SOX9, SYNCRIP, TBCD, TCF7L1, TFRC
Column: 12967_2021_2834_MOESM6_ESM.txt--Unnamed_166

Genes (25): ALDH7A1, ARHGEF12, CAPZB, CCR1, CD14, CSF1, GATA3, HES1, HMGA1, IDH1, JUP, LATS2, MDH2, MRPS18B, NFE2L2, NFS1, NRTN, NUDT15, SCD, SIAH2, TFPI2, TGFB2, TGM2, TLE3, USO1
Column: 12967_2021_2834_MOESM6_ESM.txt--Unnamed_167

Genes (25): ABCA1, ADGRL4, DOCK2, DUSP5, EIF2AK2, EPRS1, F2RL2, FKBP5, FOSB, GNAO1, HSPA9, IKBKG, IRF5, MBL2, NFKBIB, NT5E, NUCLEOLIN, PGRMC1, PLAC8, PPP2R5B, PSIP1, SERPINA1, SGCG, SMPX, TGFA
Column: 12967_2021_2834_MOESM6_ESM.txt--Unnamed_168

Genes (25): C3, CASP3, COX7B, CTTN, CYP17A1, DDX39A, DEGS1, DSC3, FBP1, IDH1, ISCU, ITGB3, KPNA2, LYPD3, MRPL15, PER1, RAD23B, ROS1, SLAMF7, SLC2A1, STC2, TNNC1, UCK2, UNG, ZNF277
Column: 12967_2021_2834_MOESM6_ESM.txt--Unnamed_169

Genes (25): ACTB, AMFR, ARPP19, ATP2C1, CA2, CFD, E2F2, EPB41L3, GTF2H1, HMGCS2, HSP90AB1, ISOC1, LDHB, MARCHF2, MRPS15, MYLK, NFAT5, PDLIM4, PNMT, PYGL, SMC4, SNRPB, TPD52, TPST2, USP16
Column: 12967_2021_2834_MOESM6_ESM.txt--Unnamed_170

Genes (25): AKT1, ALDH3A2, ARFGEF1, ATP2B1, CDKN1B, COX8A, CP, CTHRC1, EGF, IFITM3, NADSYN1, NDP, NDUFV3, P2RY14, PCSK1N, PHKG1, RB1, RPA1, RPL34, SERTAD1, SYNPO, TNNI1, TOMM70, TUBG1, UCP2
Column: 12967_2021_2834_MOESM6_ESM.txt--Unnamed_171

Genes (25): ARG2, BAG1, BTG2, CD9, DHRS7B, ECM2, FGF13, FUCA1, HMGN2, HSP90B1, IL12B, INHBB, MTHFD2, MX1, MYH9, NDST3, PPP2R2C, PSEN1, RIPK2, SRPK1, STAT3, SYNJ1, TCIRG1, TUBA4A, UMPS
Column: 12967_2021_2834_MOESM6_ESM.txt--Unnamed_172

Genes (25): ABLIM1, BHLHE40, CDKN1C, CRLF1, ERO1A, FN3K, HNF4A, HRAS, HUWE1, IDH2, IFNG, IKBKB, IL6ST, ISCU, LIPA, LMNB1, MAD2L1, MIGA2, MSR1, NCOA3, PLVAP, PPP2CB, RXRA, SRSF10, WEE1
Column: 12967_2021_2834_MOESM6_ESM.txt--Unnamed_173

Genes (25): ABCG2, ABI1, ADAM17, APP, AREG, CALB2, COL6A1, DHX15, GCNT1, GRHPR, GSR, HLA-A, MGLL, MMP9, NR6A1, PCSK9, POLR2F, PRDX4, PSMC4, PTGIS, PTPRE, REG1A, SLC16A6, SNRPD1, SORD
Column: 12967_2021_2834_MOESM6_ESM.txt--Unnamed_174

Genes (25): ABCA1, ABCB1, ACTC1, AVL9, CASP8AP2, CCL25, DAAM1, DGKG, F2R, FASN, IL15, IL6, ITSN1, MAPRE3, MCM4, MDK, NQO2, PCK1, PHF5A, PITPNB, RNF144B, ROCK1, SOCS5, TNFRSF11B, TPBG
Column: 12967_2021_2834_MOESM6_ESM.txt--Unnamed_175

Genes (25): ADAMDEC1, AGPAT4, ALDH3B1, CEP192, CHPT1, CLCA2, DHCR7, EPRS1, FASTKD4, GNG2, GZMA, HES1, INHA, IRF8, MCM7, NDUFC2, OCEL1, PCDH7, PEMT, PKD1, RNH1, RPS5, RSAD2, SMARCC1, TGFBI
Column: 12967_2021_2834_MOESM6_ESM.txt--Unnamed_176

Genes (25): ACO2, ADRA2C, BCL6, BUB1, CCDC28A, CCT7, CDK8, CGRRF1, GALK2, GAS1, HKDC1, HSPA5, IFNAR2, IRF8, ME1, MRPS22, MYBBP1A, PTGER3, RREB1, SH3BGR, SHMT1, SLC12A2, SPHK1, SRD5A1, TAP2
Column: 12967_2021_2834_MOESM6_ESM.txt--Unnamed_177

Genes (25): BARD1, CD74, CMBL, CSRNP2, CTH, EIF4G3, ELOVL5, FYB1, GEMIN4, GMFB, GMPS, GUCY1B1, HDGF, IL18RAP, IRS2, LONP1, MAP7, NDST2, NOTCH1, NOTCH2, POR, PRPS1, PRSS2, RABEP1, TUBG1
Column: 12967_2021_2834_MOESM6_ESM.txt--Unnamed_178

Genes (25): ABI1, ACP5, ACVR1B, AHCY, AMIGO1, ATP6V0E1, CADM1, DIAPH3, DYNLT3, HTR1B, IL7R, KIF2A, KLF4, MTHFD2L, NEDD4L, NMT1, PLEKHG2, RAPGEF6, RPS6, RTP4, SCG3, SLC2A3, TNPO2, TSC2, UBC
Column: 12967_2021_2834_MOESM6_ESM.txt--Unnamed_179

Genes (25): ABLIM1, ADIPOR2, ATP5PO, BMP2, CACNA1H, CASP4, CCL7, CD276, CEBPD, FGF16, NUP153, OXTR, PHYH, PPIF, PPP4C, PRAF2, PTGES3, RAF1, RBM4, RICTOR, SLC10A3, SMAD3, SNRPB2, TGFB1, TPBG
Column: 12967_2021_2834_MOESM6_ESM.txt--Unnamed_180

Genes (25): ALDH6A1, ANKZF1, BCL2L11, BPGM, CCL5, CHST2, F10, FAS, FDPS, GAMT, GPX2, GSTO1, IL23A, IL2RB, MAP3K20, MPC1, NUFIP1, PRDX3, PSMC3IP, PSMC4, SCG2, SNX10, SOX3, TENM2, XPNPEP1
Column: 12967_2021_2834_MOESM6_ESM.txt--Unnamed_181

Genes (25): BRCA1, CAMK2B, CDC20, CDC25A, CDKAL1, CIRSR, CTSH, CXCL6, DBT, DYNC1H1, ENG, GPI, HSPA8, IL6, ITGB3, KRT17, METTL3, NLGN3, OGFR, SAP30, SLC24A3, SMAD3, TAT, TWSG1, XRCC6
Column: 12967_2021_2834_MOESM6_ESM.txt--Unnamed_182

Genes (25): AFG3L2, ARL4A, CDC42SE2, EPHB3, F8, FGR, FSCN1, G3BP1, GFPT2, KIF1B, MARCHF6, MMP1, NDUFS3, PDAP1, PLK4, PNN, RAB17, RBCK1, RBM5, SHOX2, SKAP2, SLC6A6, TAP1, TM7SF3, TUFM
Column: 12967_2021_2834_MOESM6_ESM.txt--Unnamed_183

Genes (24): APOA4, ARHGEF7, COX6C, ELF3, GADD45B, HSD17B10, HTRA2, HUS1, IL18RAP, JUP, MAP3K1, MAST4, MSC, NKIRAS1, PLAGL1, PLAU, RRAS, RRP9, SELE, SGK1, SRI, STARD4, TNFAIP3, ZBTB16
Column: 12967_2021_2834_MOESM6_ESM.txt--Unnamed_184

Genes (25): ACP1, APLP1, APP, BUB1, CAP1, CAPG, CASP7, CDC45, DMD, DYNLL2, GNG11, IFIH1, IGSF3, IL6, KCNK5, LDHC, LYSMD2, MRPL3, NOD2, PTPN14, RAB34, RBBP7, RIBC2, RPE, ST14
Column: 12967_2021_2834_MOESM6_ESM.txt--Unnamed_185

Genes (25): AKAP10, AKAP12, APLNR, ARPC5L, B4GALT4, BTRC, C5AR1, CAP2, CIDEA, CSF2RB, CXCL13, ELF1, EXOC4, IL15RA, MBL2, MEIS1, MYO1E, NCOR2, PDS5B, PLPP1, PRDX3, PTCD2, SKIL, TSPYL2, TYMS
Column: 12967_2021_2834_MOESM6_ESM.txt--Unnamed_186

Genes (25): ACTA1, BIN1, CAPG, DEPDC1, EMP3, ERAP2, GPI, HNRNPU, ILF2, ITGB4, MAP3K1, MGST3, MOCS2, MXRA5, NGB, NOP56, PGLS, RPS6KA2, SLC3A2, SPRY4, ST3GAL5, TES, TGFB2, TNIP2, UQCRQ
Column: 12967_2021_2834_MOESM6_ESM.txt--Unnamed_187

Genes (25): ASB7, BCL3, C1R, CBL, CLEC5A, EIF2S2, EIF5A, ENPEP, FOXC2, HTRA2, ISG20L2, KIF5A, MXD3, NMU, NOTCH2, PEX14, RRAGD, S100A4, SCN9A, SLC66A2, SOD3, SRSF2, TIAL1, VCPIP1, VDAC3
Column: 12967_2021_2834_MOESM6_ESM.txt--Unnamed_188

Genes (25): BCKDHA, BCL6, CASP3, CD9, CXCR4, FOXO4, GLS2, HSD17B2, HSPA1A, IER3, IL6ST, IMPDH2, LALBA, LDLRAP1, MT2A, MYO15A, NTM, PANX1, PPP1R8, RFC1, RPS3A, SDCBP, SHE, TACR3, TH
Column: 12967_2021_2834_MOESM6_ESM.txt--Unnamed_189

Genes (25): ALDH9A1, ANGPTL3, ATP2A2, CCND3, CMKLR1, COL5A1, COX6A1, EFS, ENO2, FJX1, GALNT1, GSPT1, LRP10, LRPPRC, NIN, NUP98, PDCD2L, PDLIM5, RAF1, RNASEH2A, SF3B3, SLC4A4, SLC5A5, SYNGR1, VAV2
Column: 12967_2021_2834_MOESM6_ESM.txt--Unnamed_190

Genes (25): AKT3, CCND3, CDKN2A, CHST8, DLD, DNAJB9, EDN1, EWSR1, FAS, GGA2, GPC1, IKZF1, KRT5, MEP1A, NEK7, NFKBIA, NOP16, NOTCH4, PC, PFKM, PRMT2, RETSAT, RHOT2, SH3BP5, ST8SIA4
Column: 12967_2021_2834_MOESM6_ESM.txt--Unnamed_191

Genes (25): ADRA2B, AK2, ALDH3B1, ARL2BP, BDNF, CCL13, COL6A2, ECH1, EIF1, HDLBP, HMBS, KIF5B, LRIG1, MAP4K3, MERTK, NHLH2, PDLIM5, SELENOS, SORBS2, SRSF7, SYMPK, TMT1B, TST, WDR33, ZNF112
Column: 12967_2021_2834_MOESM6_ESM.txt--Unnamed_192

Genes (25): ADAM12, ANGPT1, BAIAP2, BMP2, CDC42EP1, CEBPB, CIT, CYP2E1, DTNA, ENDOD1, GCLC, GNL3, HACL2, LTA, MTF2, MYCN, RHOT2, RIT1, RPL3L, ST8SIA4, STX4, SWAP70, TFAP2B, THSD4, TOP2A
Column: 12967_2021_2834_MOESM6_ESM.txt--Unnamed_193

Genes (25): BAX, BCAT1, CKB, CLIC3, DUSP4, E2F4, EXOSC7, FCER1G, FKBP4, HNF4A, ING3, KIFC3, LY75, NCAN, P4HA2, PECAM1, PIK3R5, PVR, RETSAT, SKAP2, SLC39A8, UBQLN1, VCL, VPS50, XCL1
Column: 12967_2021_2834_MOESM6_ESM.txt--Unnamed_194

Genes (25): ATOH8, BCL3, CD80, CLIP1, CXCL12, HTATIP2, IL2RB, IRAG2, JPT1, LGALS3, LTF, MADCAM1, MRPL23, MTRF1, NDUFB7, NXT1, PDLIM5, PECAM1, RABGAP1L, SOD1, SPARC, STAB1, STIP1, TAPBP, TGM2
Column: 12967_2021_2834_MOESM6_ESM.txt--Unnamed_195

Genes (25): ATP4A, CCSER2, DAPP1, DUSP2, ETS1, GLUD1, H1-2, ICOSLG, IRF1, ITGA9, MED24, NAV2, NOS2, PDGFRB, POP7, PURA, RAD23B, SLC19A1, SLC1A5, SLC7A11, SPDEF, STK38L, TGM2, TNFAIP3, VAMP5
Column: 12967_2021_2834_MOESM6_ESM.txt--Unnamed_196

Genes (25): ABCB8, ABCF2, AK3, ARPP21, CD86, CDH13, DNTTIP2, GFPT2, HOXB9, ICAM4, IL18BP, IRF8, KHNYN, MEIS2, PNP, PTPN6, RPL9, RPS10, RRP12, SLIT2, SLN, SNAP91, SUPV3L1, SYNCRIP, YWHAE
Column: 12967_2021_2834_MOESM6_ESM.txt--Unnamed_197

Genes (25): ADCY1, AGER, ATP2B4, BCAT1, EIF2S1, EVI5, GRPEL1, ITIH1, KLF2, MBOAT2, MXD4, NFYC, NINJ1, NOTCH2, P2RX4, PAFAH1B1, PHB1, RAPGEF5, SELENBP1, SERPINB2, SLC66A3, TRO, WWTR1, XYLT2, ZNFX1
Column: 12967_2021_2834_MOESM6_ESM.txt--Unnamed_198

Genes (25): ABI1, AP4B1, ARID5B, ARTN, ATP5MC1, ATP6V0A1, CD36, CEP72, CLDN5, COLGALT1, DDX21, DHCR7, ETV4, FOSL2, IL9, LYAR, PDP1, POR, SEC61A1, ST6GALNAC2, TFPI2, TLX1, TNC, TNFRSF1B, WRN
Column: 12967_2021_2834_MOESM6_ESM.txt--Unnamed_199

Genes (25): ACSM1, ADCY9, ADD3, ALDH6A1, APOL6, CAST, CD86, CSNK1D, CX3CL1, CYC1, EFHD1, GPNMB, GPX7, H2AZ2, HMOX1, IL27RA, MICB, MPZL1, PAN2, PFKL, PIK3CG, PPIA, SERPINB8, SULT2B1, UCP2
Column: 12967_2021_2834_MOESM6_ESM.txt--Unnamed_200

Genes (23): AKAP1, APOD, CCT6A, CHST4, DYNLT3, DYRK3, ITIH1, MXD1, OAT, ODF2, P2RY4, PABPC1, RAD9A, S100A13, SLC28A2, SPC24, STAT4, TGFB3, TPH1, TYR, UQCR11, WASL, WIPF1
Column: 12967_2021_2834_MOESM6_ESM.txt--Unnamed_201

Genes (164): ABCA5, ADGB, AGBL2, AGR3, AK7, AK8, AKAP14, ALDH3A1, ANKEF1, ARMC2, ARMC3, ATP4B, B9D1, BBOF1, BCO2, C11orf97, C22orf23, C6orf52, C9orf72, CAPSL, CCDC146, CCDC78, CCDC81, CCNA1, CDHR3, CDKL2, CEP126, CEP19, CEP41, CFAP100, CFAP107, CFAP119, CFAP126, CFAP157, CFAP161, CFAP184, CFAP206, CFAP221, CFAP251, CFAP263, CFAP276, CFAP299, CFAP300, CFAP43, CFAP47, CFAP52, CFAP53, CFAP58, CFAP69, CFAP70, CFAP73, CFAP74, CIMAP3, CLBA1, COLQ, DAW1, DCDC2, DMKN, DNAAF1, DNAAF3, DNAH10, DNAH11, DNAH12, DNAH2, DNAH5, DNAH6, DNAH7, DNAH9, DNAI1, DNAI2, DNAI3, DNAI4, DNAI7, DNAJB13, DRC10, DRC2, DRC3, DRC7, DRC9, DYDC2, DYNLRB2, DZIP1L, EFCAB12, EFCAB6, EFHC1, EFHC2, ERICH3, FAM81B, FANK1, FBXO15, FBXO36, FNDC7, GLB1L, GON7, HOATZ, IFT46, IFT88, IQCH, IQUB, KNDC1, LCA5L, LRGUK, LRP2BP, LRRC10B, LRRC18, LRRC23, LRRC43, LRRC46, LRRC71, LRTOMT, MAP3K19, MDH1B, MGAT5, MIPEP, MNS1, MOK, MORN5, MRE11, NME5, NUP62CL, ODAD1, ODAD2, ODAD3, ODAD4, PIERCE1, PIERCE2, PIH1D2, PITPNM1, PRR29, RGS22, RIBC2, RIIAD1, ROPN1L, RSPH1, SAXO4, SCN4B, SHANK2, SNCAIP, SPA17, SPATA17, SPATA33, SPATA4, SPATS1, SPEF1, SPMIP6, STPG1, TEKT1, TEX9, TIGD3, TOGARAM2, TSGA10, TSNAXIP1, TTC23L, TTC29, TTC6, TUBA4B, UBE3D, VWA3B, WDR38, WDR93, ZBBX, ZC2HC1C, ZMYND10, ZMYND12
Column: 12967_2021_2834_MOESM5_ESM.xlsx-Sheet1-probes
Caption: GSM1620246 required removal from subsequent analysis due to outliers. Subsequently, we included the remaining **5**  Additional file 5: Table S5. The list of 180 hub genes in the blue module

Genes (82): ABI3BP, ADGRD1, ARHGEF3, BIRC3, BNC2, BST2, C1QA, C1RL, C1S, C2, CALHM2, CCL8, CD4, CDC42EP3, CENPE, CFB, CHD3, COL4A1, CXCL14, DCHS1, DLX5, DOK3, EHD2, ELAVL3, EMP3, ETS1, FAM20C, FAM43A, FHL2, GADD45A, GBP2, GCH1, GPD1L, HCN1, HOXC4, HRH1, ITGA1, ITGBL1, KCNE4, KIF14, LAMA2, LOXL1, LRP2, LRRN4CL, MEIS2, MMP17, MMP7, MMP9, MS4A6A, MVP, MYH9, NEK6, NFKBIZ, NOX4, NYNRIN, OLFM2, OXTR, PDE2A, PIP5K1C, PLVAP, POLE2, PRKCB, PRPH, PTGS2, RAB42, RBMS3, RELB, RFTN1, RIMS3, RNASE1, S100A2, SKAP2, SMOC2, SPAG4, SPP1, STEAP1, SYNPO, TNFRSF1B, TNFSF13B, TOP2A, TPM4, VWA1
Column: 12967_2021_2834_MOESM4_ESM.txt--IG
Caption: By analyzing the GSE6635**4**  Additional file 4: Table S4. The list of methylated-related lowly expressed genes

Paper: PMC8077736 (part 3 of 3)
